Gene lists read by software from the paper's tables and supplementary files (Rummagene). Names were converted to human gene symbols, whatever the organism studied; row order is not kept.

Genes (386): RASGRP1, PLPPR5, CHGB, EEIG2, SVOP, MRAP2, ZCCHC12, MAL2, OR7A5, BCL6, NDRG4, NRN1, SCN2B, DACH2, VSNL1, PDE1A, GHITM, EPCAM, GALNT15, ARHGDIG, CAPS, SERPINA3, CCN1, TUSC3, RASL12, MS4A14, SEMA3E, CRLF1, ACTL6B, WWTR1, MAP2K4, MANEAL, GPR158, TLR5, MT1M, SYNPR, SNX10, GABRA5, GABRA4, CD44, SCG2, RNF175, C1QA, ACTR10, SIDT1, PTPRR, NOTCH2NLA, NELL2, TRIM22, VAT1L, PCSK1, CBLN2, MAP2K1, FCGBP, HLA-DMA, JPT1, AZGP1, PLSCR4, UNC5D, SLC39A12, NECAB1, CD200, SLC16A6, ZFPM2, UNC13C, HMGCR, SYT13, TUBA4A, PPFIA4, CHI3L1, NME1, PTPN3, REEP1, RIT2, SLC60A1, CFAP126, TMEM158, ATP8A2, FGF12, SCG5, TUBB4B, CCK, C3, TUBB2A, ATP6V1E1, SYT4, CPNE4, XK, SLC25A12, ARRDC4, TBR1, SST, EVI2B, COL21A1, MRPL15, TAGLN3, RAB13, NXPH1, ZNF385B, TSPAN13, HLA-DRA, TMEM130, EMP3, MAFB, PCMT1, CXCR4, SERPINI1, RGS1, CARTPT, SLC1A6, RAB3B, ATP6V1A, SMIM43, CPLX1, NDRG3, NKIRAS1, PTH2R, TAFA1, OR2L13, ATP6V1B2, INA, PRKCG, PCP4, ADRA2A, C2orf80, SNCB, PWWP3B, NUP93, ATP1A1, NUPR1, YAP1, NPTX1, TRHDE, NUDT11, CALY, MDH2, NAP1L2, TNFRSF21, GABRD, GEM, BEX1, NETO2, OPALIN, SCN3B, SOX9, LRRTM1, MAP7D2, TMEM35A, MAFF, EMX2, SLC16A9, TGFBR3, PHF24, GPI, GLIS3, HSPB8, KCNQ5, FKBP5, KCNA1, CD163, RNASE4, ENC1, NBEA, RSPO2, PGAP4, PDYN, PKIB, SLC32A1, ACOT7, SMIM10L2A, FOS, ATRNL1, PNMA8B, GPRASP1, TSPYL5, RTN4RL1, HENMT1, LAMP5, MYBPC1, TUBB3, SYT1, DLG3, NSG1, PNMA8A, ABCA6, AQP1, EEF1A2, GNG3, RALYL, ID3, ZDHHC23, SYP, SCG3, TLR2, ARHGEF9, ENO2, SNAP91, TRAPPC6B, SLC17A7, BSN, SLC7A14, C1QC, FABP3, TAFA2, TNFRSF11B, RGS4, UBE2QL1, FAM81B, STMN2, GAD1, TAC1, MDH1, HTR2C, NWD2, GRIA1, CP, ERICH3, PIRT, FAXC, PTPRN, HIF3A, MS4A7, SLITRK3, PHYHD1, GABRG2, CRHBP, PLK2, KRT222, SERPINF1, CADPS, THY1, OLFM3, CDK5, B3GALT2, C1QB, C1R, AMPH, GLRB, GALNT17, NRGN, ADAM23, MTX2, CDH12, CHRM1, SGIP1, FAM216A, ATP1A3, NETO1, GABBR2, SLC12A5, MKKS, SLC39A10, EID2B, RAB3C, SLC17A6, PLD3, SH3GL2, SYN1, SLC14A1, ACTR3B, SYNGR3, AQP4, BEX5, SMIM17, RTN4RL2, PSMA5, S100A12, NSG2, SNAP25, HCLS1, AEBP1, ARMC3, CRH, UBE2V2, NAP1L3, SYN2, APLNR, STX1A, PCDH8, CFI, KCNV1, DHRS11, PVALB, GAP43, RPH3A, NEFL, NRIP3, MLLT11, MEST, LAMB1, CRYM, SUSD4, PTPRT, S1PR3, CISD1, GRIN2A, ZMAT4, NMNAT2, BBS7, NPY, SOSTDC1, ELAVL2, C1QTNF4, LTF, VCAN, VSTM2A, AKR1C3, CNIH3, SERPINI2, BAG3, ERC2, KIFAP3, BDNF, CYP4X1, ELOVL4, SLIT1, GPR22, SERTM1, CALB1, RBFOX1, NECAP1, GOT1, UBE2T, ANGPT1, TPD52L1, PSMG1, CLSTN2, PPP1R14C, SPARC, MOAP1, EPDR1, PCSK2, NEFH, NEUROD6, NRXN3, ARL6, RCAN2, C1orf87, S100A11, GRAMD2B, FHL2, GMPR, SLC16A14, HSPB1, HLA-DPA1, SCIN, TSPAN6, RNASE6, S100A4, VSIG4, PPM1E, XKR4, SCN2A, CA10, FSTL5, MAGEL2, NAP1L5, ATP5F1B, TMEM125, EGR3, INSYN2B, GRP, GABRA1, PRKX, TMEM45A, SLC47A2, PAX6, OPCML, ATP6V1G2, GBP3, WIF1, TCEAL7, C1orf216, SYT5, FGF13, ZFP36, CACNA2D3, MYOT, DTNA, ARPC1A, PPP3R1, C3AR1, SRD5A1, KCNJ6, RXFP1, PTPN20
Column: Data_Sheet_1.docx-0-Symbol
Caption: gene expression matrix based on the criteria |log2FC| > 0.585 and FDR < 0.05 (**Supplementary Table 1**)  Click here for additional data file

Genes (107): PAX6, SYN2, SPARC, MKKS, C1QC, DTNA, NOTCH2NLA, GAD1, EMX2, GABBR2, C1QA, SLC25A12, ATP6V1B2, MYBPC1, KCNQ5, RSPO2, CRYM, BBS7, NEFH, UBE2T, PLD3, SLC12A5, BCL6, ZFPM2, EPCAM, DLG3, HSPB8, EEF1A2, ACTL6B, FGF12, MAFB, MDH1, ATP1A3, GRIN2A, SNAP25, CFI, CXCR4, RGS4, GABRA5, C3, ATP1A1, TRAPPC6B, SERPINF1, TUSC3, NECAP1, GABRA1, AEBP1, GALNT17, KCNJ6, SLC7A14, ATP6V1A, MAGEL2, SYP, GLRB, HSPB1, SNX10, GLIS3, BDNF, CDK5, SCN2B, NEFL, NUP93, TUBB2A, OPCML, XK, PRKX, TNFRSF11B, CP, ARL6, ATP6V1E1, ARHGEF9, SERPINI1, MLLT11, GABRG2, PRKCG, TLR5, TBR1, ATP8A2, CHI3L1, MYOT, MAP2K1, MDH2, UBE2QL1, VCAN, BAG3, TUBB3, SOX9, SYT1, PTPRN, ELOVL4, MRAP2, REEP1, PCSK1, CRLF1, TUBB4B, SYN1, SCN3B, KCNA1, GABRD, YAP1, SCN2A, GPI, RASGRP1, PDYN, TUBA4A, LAMB1, CPLX1
Column: Data_Sheet_1.docx-1-Symbol
Caption: gene expression matrix based on the criteria |log2FC| > 0.585 and FDR < 0.05 (**Supplementary Table 1**)  Click here for additional data file

Genes (10): SLC12A5, SYP, GRIN2A, GABRA1, GAD1, BDNF, NEFL, SYT1, SYN1, SNAP25
Column: Data_Sheet_1.docx-2-MCC
Caption: gene expression matrix based on the criteria |log2FC| > 0.585 and FDR < 0.05 (**Supplementary Table 1**)  Click here for additional data file

Genes (10): GABRG2, NEFL, GABRA1, SNAP25, SYN1, GAD1, GRIN2A, SLC12A5, SYT1, SCN2A
Column: Data_Sheet_1.docx-2-EPC
Caption: gene expression matrix based on the criteria |log2FC| > 0.585 and FDR < 0.05 (**Supplementary Table 1**)  Click here for additional data file

Genes (10): SLC12A5, GRIN2A, GABRG2, SYN1, GAD1, BDNF, SCN2A, NEFL, GABRA1, SNAP25
Column: Data_Sheet_1.docx-2-Degree
Caption: gene expression matrix based on the criteria |log2FC| > 0.585 and FDR < 0.05 (**Supplementary Table 1**)  Click here for additional data file

Genes (20): ATP6V1G2, SST, SYNPR, CHGB, RGS4, ATP1A3, AMPH, SERPINA3, STMN2, SMIM43, MAL2, NWD2, NAP1L5, CD163, GABRG2, VSNL1, BDNF, LTF, CALB1, CP
Column: Data_Sheet_1.docx-3-Gene
Caption: gene expression matrix based on the criteria |log2FC| > 0.585 and FDR < 0.05 (**Supplementary Table 1**)  Click here for additional data file

Genes (10): KCNA1, SYN1, GRIN2A, SYP, SNAP25, GABRA1, GABRG2, GABRD, SYT1, SLC12A5
Column: Data_Sheet_1.docx-4-Genes
Caption: gene expression matrix based on the criteria |log2FC| > 0.585 and FDR < 0.05 (**Supplementary Table 1**)  Click here for additional data file

Genes (19): ATP6V1G2, VSNL1, NAP1L5, NWD2, SMIM43, STMN2, SST, CALB1, LTF, RGS4, GABRG2, AMPH, CD163, BDNF, CHGB, SERPINA3, MAL2, CP, SYNPR
Column: Data_Sheet_1.docx-5-Genes
Caption: gene expression matrix based on the criteria |log2FC| > 0.585 and FDR < 0.05 (**Supplementary Table 1**)  Click here for additional data file

Paper: PMC9686423
